Paper: PMC7330690
Source: Rummagene, which extracts columns of genes from supplementary tables. Genes are given as human symbols even where the study used another organism, and not in the table's order.

Column: jcav11p4870.nxml--Gene
Caption: Table **2**  The KM Plotter Affymetrix ID of each specific gene in ovarian cancerKRASPIK3CAKMT2CRYR2TTN
Genes (5): KMT2C KRAS PIK3CA RYR2 TTN
